Paper: PMC4924651 (part 3 of 4)
Gene lists read by software from the paper's tables and supplementary files (Rummagene). Names were converted to human gene symbols, whatever the organism studied; row order is not kept.

Column: oncotarget-07-13416-s008.xlsx-Clustering_results-Unnamed_0
Caption: and FOSL were recognized to respond similarly to Th17 cell induction with this method (**Table S7**)
Genes (52): ARHGEF3, BCL2A1, BHLHE40, BTLA, CBLB, CCR4, CCR6, CD70, CDKN2C, CHST2, CORO2A, CYP1A1, DUSP1, ELL2, FOS, FOSB, FOSL2, GLRX, HELZ2, HIC1, ICAM1, IL17A, IL21, IL2RB, IPCEF1, IRF4, IRF7, KIF5C, KLF11, KLF3, LBH, LGALS3, MAFF, NR4A3, NUAK2, POU2F2, PRR5L, PTGFRN, RBPJ, RHOB, RILPL2, RORC, S100A8, SEPTIN11, SOCS3, STAT4, TAP1, TBX21, TRIB2, VIPR1, WIPF1, XAF1

Column: oncotarget-07-13416-s008.xlsx-Clustering_results-Unnamed_2
Caption: and FOSL were recognized to respond similarly to Th17 cell induction with this method (**Table S7**)
Genes (51): ARHGEF3, BCL2A1, BHLHE40, BTLA, CBLB, CCR4, CCR6, CD70, CDKN2C, CHST2, CORO2A, CYP1A1, DUSP1, ELL2, FOS, FOSB, FOSL2, GLRX, HIC1, ICAM1, IL17A, IL21, IL2RB, IPCEF1, IRF4, IRF7, KIF5C, KLF11, KLF3, LBH, LGALS3, MAFF, NR4A3, NUAK2, POU2F2, PRR5L, PTGFRN, RBPJ, RHOB, RILPL2, RORC, S100A8, SEPTIN11, SOCS3, STAT4, TAP1, TBX21, TRIB2, VIPR1, WIPF1, XAF1

Column: oncotarget-07-13416-s008.xlsx-Ligap_results-Unnamed_0
Caption: and FOSL were recognized to respond similarly to Th17 cell induction with this method (**Table S7**)
Genes (123): ADAM19, ADORA2A, ARID5A, ARID5B, BATF, BCL2A1, BCL3, BCOR, BHLHE40, BTLA, CBLB, CCDC50, CCR6, CD82, CDKN2C, CORO2A, COXFA4L3, CTSL, CYP1A1, DBP, DDIT4, DUSP1, DUSP10, DUSP6, ELL2, ELOVL6, EVI2B, FAS, FNDC9, FOS, FOSB, GADD45G, GBP5, GIMAP5, GLRX, GNGT2, GPR146, GPR171, GPR174, GPR18, GPR65, GTF2IRD1, GZMA, HIC1, HS3ST3B1, ICAM1, ID1, IER3, IGFBP4, IL10RA, IL16, IL2, IL21, IL23R, IPCEF1, IRF1, IRF4, IRF8, ITM2A, JAG2, JUN, JUNB, KIFC3, KLF11, KLF2, KLF3, KLHL6, LACTB, LBH, LPP, MAGI3, MAP3K1, MAPRE2, MTSS1, MUC1, MX1, MYB, MYO1C, NCS1, NIPAL1, NUAK2, OSM, P2RY10, PELI1, PLAUR, PLXNC1, POU2F2, PREX1, PRR33, PSTPIP1, PTCH1, PTGFRN, PTMS, RAB37, RGL1, RHOB, RILPL2, RORC, SBNO2, SEMA4C, SEMA7A, SEPTIN11, SESN1, SIK1, SKIL, SOCS3, SPHK1, ST8SIA1, STAP1, STAT1, STAT4, SYNE2, TENT5C, TIGIT, TMEM131L, TNFAIP3, TNFSF11, TSC22D3, TXNIP, VIPR1, YPEL5, ZFP36L2, ZNF831

Column: oncotarget-07-13416-s008.xlsx-Ligap_results-Unnamed_2
Caption: and FOSL were recognized to respond similarly to Th17 cell induction with this method (**Table S7**)
Genes (122): ADAM19, ADORA2A, ARID5A, ARID5B, BATF, BCL2A1, BCL3, BCOR, BHLHE40, BTLA, CBLB, CCDC50, CCR6, CD82, CDKN2C, CORO2A, COXFA4L3, CTSL, CYP1A1, DBP, DDIT4, DUSP1, DUSP10, DUSP6, ELL2, ELOVL6, EVI2B, FAS, FNDC9, FOS, FOSB, GADD45G, GBP5, GIMAP5, GLRX, GNGT2, GPR146, GPR171, GPR174, GPR18, GPR65, GTF2IRD1, GZMA, HELZ2, HIC1, HS3ST3B1, ICAM1, ID1, IER3, IGFBP4, IL10RA, IL16, IL2, IL21, IL23R, IPCEF1, IRF1, IRF4, IRF8, ITM2A, JAG2, JUN, JUNB, KIFC3, KLF11, KLF2, KLF3, KLHL6, LACTB, LBH, LPP, MAGI3, MAP3K1, MAPRE2, MTSS1, MUC1, MX1, MYB, MYO1C, NCS1, NIPAL1, NUAK2, OSM, P2RY10, PELI1, PLAUR, PLXNC1, POU2F2, PREX1, PSTPIP1, PTCH1, PTGFRN, PTMS, RAB37, RGL1, RHOB, RILPL2, RORC, SBNO2, SEMA4C, SEMA7A, SEPTIN11, SESN1, SIK1, SKIL, SOCS3, SPHK1, ST8SIA1, STAP1, STAT1, STAT4, SYNE2, TENT5C, TIGIT, TMEM131L, TNFAIP3, TNFSF11, TSC22D3, VIPR1, YPEL5, ZFP36L2, ZNF831

Column: oncotarget-07-13416-s003.xlsx-ALL_lncRNA_human-Unnamed_33
Caption: found 7368 lncRNAs to be expressed in human cord blood CD4+ cells before activation (**Table S2**)
Genes (2049): AAK1, AAMDC, AASDH, AASDHPPT, AATF, ABCB8, ABCD4, ABHD17A, ABHD3, ABTB3, ACACB, ACAD9, ACAP2, ACBD3, ACER2, ACLY, ACOT13, ACOX3, ACP4, ACSF3, ACSL3, ACSL5, ACSM6, ACTN1, ACTR3, ACTRT3, ACVR1, ACVR2B, ACYP2, ADA, ADAM10, ADAM17, ADAM23, ADAMTS10, ADAMTS6, ADARB2, ADCY3, ADD2, ADGRL1, ADGRL2, ADI1, ADPGK, ADRM1, AFF4, AFTPH, AGAP2, AGAP5, AGAP6, AGBL5, AGO1, AGO2, AGO3, AGRP, AHDC1, AHI1, AHNAK, AK4, AK8, AKAIN1, AKAP1, AKAP10, AKAP13, AKAP14, AKAP8L, AKIRIN2, AKNA, AKR1C4, AKT2, ALG10, ALG13, ALMS1, ALOX5, ALYREF, AMZ2, ANAPC1, ANK1, ANK3, ANKDD1B, ANKH, ANKRD10, ANKRD11, ANKRD17, ANKRD26, ANKRD31, ANKRD33B, ANKRD36, ANKRD36C, ANKRD44, ANKRD55, ANP32B, ANTXRL, ANXA2R, ANXA6, ANXA7, AOAH, AP1AR, AP2B1, AP3M1, AP3M2, APBA3, APBB1IP, ARAP1, ARB2A, ARFGAP2, ARFGEF1, ARHGAP11A, ARHGAP11B, ARHGAP15, ARHGAP27, ARHGAP31, ARHGEF9, ARID1A, ARID1B, ARID4B, ARIH1, ARIH2, ARL1, ARL2BP, ARL4C, ARL8B, ARMC1, ARMC12, ARMC2, ARMC5, ARMCX3, ARPC2, ARRB1, ARRDC2, ARRDC3, ARRDC5, ASB1, ASB16, ASB6, ASCC3, ASH1L, ASH2L, ASMT, ASMTL, ATOSA, ATOX1, ATP13A3, ATP1A1, ATP1B3, ATP23, ATP2A1, ATP2B1, ATP5IF1, ATP5MG, ATP5PO, ATP6V0E2, ATP6V1C2, ATP6V1F, ATP8B1, ATP9B, ATPSCKMT, ATR, ATXN1, ATXN2L, AVIL, AZIN1, B4GALT6, B4GALT7, BABAM2, BACH1, BACH2, BAG5, BAHD1, BAIAP2, BAZ1A, BBIP1, BCAN, BCAR3, BCAS3, BCAT1, BCL11A, BCL11B, BCL2, BCL2L1, BCL2L11, BCL6, BCL7C, BCOR, BDH1, BET1L, BHLHE23, BLCAP, BLK, BLM, BLMH, BLNK, BLTP3B, BMP8A, BNIP2, BNIP3L, BOLA3, BPTF, BRD1, BRD3, BRD4, BRPF3, BSG, BTBD1, BTBD2, BTF3, BTG2, BTN1A1, BUD13, BZW1, BZW2, C10orf95, C12orf57, C12orf75, C16orf46, C16orf54, C17orf100, C17orf58, C17orf75, C1RL, C1orf198, C1orf50, C2CD5, C2orf42, C5orf34, C6orf62, CA4, CABIN1, CABP4, CACNA1C, CACNA1S, CACNB2, CACTIN, CALM1, CAMK2G, CAMK4, CAMSAP1, CAMTA1, CAMTA2, CAND2, CAPN10, CAPNS1, CARD11, CARD14, CARNMT1, CARS1, CASP3, CASTOR2, CASZ1, CATSPERB, CBLL1, CBX4, CBX5, CBX7, CBX8, CBY1, CC2D1B, CCAR2, CCDC107, CCDC127, CCDC167, CCDC57, CCDC85C, CCDC86, CCDC91, CCDC92, CCDC9B, CCL4L1, CCND3, CCNE2, CCNF, CCNL1, CCNQ, CCNY, CCSAP, CCT4, CCT8, CCT8L2, CD101, CD164, CD247, CD27, CD2AP, CD2BP2, CD40LG, CD44, CD48, CD5, CD58, CD63, CD7, CD72, CD81, CD82, CD83, CDC123, CDC14A, CDC20, CDC27, CDC42, CDC6, CDH18, CDH5, CDIPT, CDK13, CDK2AP1, CDKL3, CDKN1B, CDR2, CDYL2, CEACAM21, CELA3A, CELF1, CELF2, CELF4, CENATAC, CENPN, CEP152, CEP20, CEP250, CEP295, CEP43, CEP76, CEP89, CERS2, CERS3, CFAP126, CFAP20, CFAP410, CFAP70, CFDP1, CFLAR, CHAF1A, CHCHD5, CHCHD7, CHD1, CHD3, CHD4, CHD7, CHFR, CHIC1, CHIT1, CHKB, CHMP6, CHRAC1, CHRM3, CHRNA5, CHRNB3, CHST12, CHST2, CHUK, CIBAR1, CIDEA, CIRBP, CKAP4, CLASP1, CLCN7, CLDN14, CLEC16A, CLEC2D, CLEC6A, CLN8, CLPB, CLSTN3, CLUH, CMPK1, CMPK2, CMSS1, CNBD2, CNOT2, CNPY3, CNST, COA6, COMMD10, COMMD9, COP1, COPS8, COQ10A, CORIN, CORO1A, COTL1, COX10, CPNE8, CRABP2, CRACDL, CRBN, CRELD1, CREM, CRK, CRLF3, CROCC, CROT, CRTC3, CRYBA4, CSNK1A1, CSNK1D, CSNK1G2, CSNK2A2, CSRP1, CSTPP1, CTBP1, CTC1, CTCF, CTDP1, CTDSP2, CTDSPL2, CTH, CTHRC1, CTNS, CTSB, CTSD, CWC27, CWF19L1, CWF19L2, CXCR5, CYFIP2, CYLD, CYP2D6, CYRIB, DAZAP1, DBH, DBNL, DCAF12, DCAF8, DCST1, DCTN5, DCTN6, DCUN1D2, DCUN1D5, DDB2, DDHD1, DDR1, DDX11, DDX18, DDX59, DEAF1, DEFB1, DENND11, DENND3, DENND6A, DEPDC1, DERL1, DET1, DEXI, DGCR2, DGKE, DGKH, DGUOK, DHCR7, DHDDS, DHFR, DHRS12, DHRS3, DHRSX, DHX29, DICER1, DIO3, DIP2A, DIPK1B, DIPK2B, DIS3L, DISP1, DLGAP1, DLL1, DMAC2L, DMTF1, DNAAF2, DNAH17, DNAJA2, DNAJC16, DNAJC3, DNAL1, DNMT1, DNMT3A, DOCK2, DOCK8, DOCK9, DPH5, DPP4, DPP9, DPY30, DRICH1, DTNB, DTYMK, DUSP1, DUSP16, DUSP2, DUSP22, DUSP4, DYM, DYNC1H1, DYNC1LI2, DYNC2I2, DYNLL1, DYNLL2, DYRK3, E2F5, ECE1, ECI1, EDRF1, EEF1D, EEF2K, EFCAB13, EFCAB14, EFCAB8, EGR3, EHD1, EHD4, EHMT2, EIF1AX, EIF2AK3, EIF2B2, EIF3B, EIF3E, EIF3J, EIF4A2, EIF4B, EIF4EBP1, EIF5, ELAVL1, ELK3, ELL, ELOA, EMC1, EMC10, EMC3, EMC8, EMC9, EML3, EMSY, ENG, ENO1, ENOSF1, ENPP4, ENTPD4, EOLA2, EP300, EPB41L4A, EPC1, EPHX3, EPM2AIP1, EPN1, EPS15, EPS15L1, ERAP1, ERBIN, ERCC8, ERI3, ERICH1, ERICH6, ERMAP, ERMARD, ERN1, ERVMER34-1, EVL, EXO5, EXOC2, EXOG, EXOSC4, EZHIP, EZR, FABP5, FAF1, FAM111A, FAM120AOS, FAM13A, FAM151B, FAM168A, FAM174B, FAM20C, FAM221A, FAM32A, FAM53A, FAM76B, FAM86B1, FAM86B2, FAN1, FAR1, FAR2, FARP1, FARS2, FARSA, FARSB, FAS, FBXL18, FBXL19, FBXL20, FBXO10, FBXO11, FBXO15, FBXO25, FBXO31, FBXO34, FBXO38, FBXW5, FBXW7, FBXW9, FCAR, FDPS, FDX1, FER, FGF14, FGFR1, FKBP1A, FKBP4, FKBP8, FLI1, FLNB, FLOT2, FLRT2, FLVCR1, FLYWCH1, FMNL1, FMR1, FN3KRP, FNBP1, FNDC1, FOSL2, FOXD2, FOXK2, FOXN3, FOXP1, FRAT2, FRMD4A, FRMD8, FRS3, FRY, FSD2, FTL, FTO, FUS, FUT3, FUZ, GAB2, GABPB1, GADD45G, GALNT1, GALNT10, GALNT11, GALNT2, GALNT7, GALNT8, GALNT9, GAN, GARIN1A, GARRE1, GAS6, GCFC2, GDPGP1, GFM1, GFOD1, GGACT, GGCT, GHITM, GINM1, GK, GLE1, GLG1, GLI4, GLIPR1, GLIS3, GLRX3, GLRX5, GLS, GMEB2, GMFG, GNA13, GNAI2, GNAI3, GNAS, GNB4, GNB5, GNPTG, GNRH1, GOLGA1, GOLGA6L6, GOLGA8N, GOLGA8Q, GOLPH3, GOT1, GPA33, GPATCH2L, GPC5, GPCPD1, GPR101, GPR19, GPR68, GRAMD1A, GRAP2, GRAPL, GRB2, GRIP1, GRK5, GRPEL2, GSE1, GSK3B, GSPT1, GSR, GTF2E2, GTF2F1, GTF2H2, GTF2I, GUCY1A1, H1-10, H2AC18, H4C14, H4C16, HACL2, HAPSTR1, HBP1, HCAR1, HCCS, HCFC1, HDAC5, HDHD2, HDHD5, HEATR3, HEATR4, HECA, HECW2, HERC1, HERPUD1, HERPUD2, HES1, HGS, HIC1, HIF1A, HIPK1, HIVEP2, HIVEP3, HLA-E, HLCS, HM13, HMBOX1, HMCN1, HMGCR, HMGCS1, HMGN4, HNF1A, HNRNPA0, HNRNPC, HNRNPF, HNRNPK, HNRNPL, HNRNPLL, HNRNPR, HOOK2, HPGD, HRAS, HS3ST3B1, HS3ST4, HSD11B2, HSD17B1, HSD17B10, HSF1, HYI, IARS1, ICMT, ICOSLG, ID3, IDH1, IDS, IER3, IER5, IER5L, IFFO1, IFI6, IFITM2, IFITM3, IFNE, IFT140, IFT22, IFT38, IFT57, IGBP1, IGF2R, IGHMBP2, IKZF2, IKZF3, IKZF4, IL17B, IL17RB, IL18RAP, IL21, IL21R, IL2RA, IL32, IL6ST, ILF3, ILK, ILRUN, IMPA2, IMPACT, IMPDH2, INCA1, INF2, ING2, ING5, INO80D, INPP4B, INTS1, INTS11, IPO13, IPO7, IREB2, IRF2, IRF2BP2, IRF2BPL, IRF8, IRX5, ISM1, IST1, ITCH, ITGA2, ITGA6, ITGAE, ITGAL, ITGB2, ITK, ITPKB, ITPR2, ITPRIP, JARID2, JPT1, JUND, KANSL1, KANSL1L, KAT8, KATNAL1, KATNAL2, KBTBD11, KCNA3, KCNJ11, KCNK6, KCNQ5, KCTD13, KCTD5, KCTD7, KDM2B, KDM4C, KDM5A, KDM5B, KDM5C, KDM5D, KDM7A, KDM8, KDSR, KEAP1, KHDC1, KIAA1191, KIAA1671, KIDINS220, KIF1C, KIF21B, KIF9, KLC1, KLC2, KLC4, KLF11, KLF14, KLF16, KLF6, KLF7, KLHDC4, KLHDC7B, KLHL10, KLHL22, KLHL25, KLHL27, KLHL5, KLHL6, KLHL7, KLK1, KMT2B, KMT2C, KMT2E, KRABD4, KRABD5, KRIT1, KXD1, LAIR1, LAP3, LARP4B, LASP1, LBP, LBX2, LCMT1, LCP2, LCT, LDHA, LDLRAD4, LDLRAP1, LEF1, LEKR1, LENG8, LEPROTL1, LHFPL3, LIAT1, LIG1, LINGO3, LINS1, LMF1, LMNB2, LMNTD2, LMO7, LMTK3, LPCAT1, LPCAT3, LPIN2, LPP, LRFN1, LRFN2, LRIF1, LRP2BP, LRP8, LRPAP1, LRRC14B, LRRC32, LRRC37A3, LRRC47, LRRC75A, LRRC8B, LRRN2, LSM1, LSM7, LSR, LSS, LUC7L, LYPLA1, LYST, MACF1, MACROD1, MADD, MAFA, MAFG, MAL, MALT1, MAN1C1, MAN2A1, MANEA, MAP1LC3B, MAP2K1, MAP2K4, MAP2K5, MAP2K6, MAP3K1, MAP3K2, MAP3K9, MAP4K1, MAP4K2, MAPK6, MAPK8IP3, MAPK9, MAPKAPK5, MAPRE1, MARCHF6, MASP2, MATN1, MAX, MBD3, MBTD1, MBTPS1, MCCC1, MCF2L, MCFD2, MCM3AP, MCM5, MCMDC2, MCPH1, MCRIP2, MCTP2, MCTS1, MDM2, MDN1, MECR, MED13L, MED14, MED15, MED4, MED8, MEIOB, MELTF, MEOX1, METTL14, METTL16, METTL4, METTL9, MGA, MGAT1, MGAT5B, MGMT, MGRN1, MIB2, MICA, MICOS10-NBL1, MID1IP1, MIDEAS, MIEF2, MIER3, MINDY2, MIS18A, MKLN1, MLF2, MLLT1, MLLT6, MLYCD, MMAA, MMP25, MNT, MOCOS, MOCS2, MON2, MORC2, MORC3, MORF4L2, MORN1, MOV10, MPND, MPRIP, MRAP, MRE11, MREG, MRM1, MRM3, MRPL20, MRPL23, MRPL3, MRPL39, MRPS2, MRPS28, MRPS30, MRPS9, MRRF, MRTFA, MSTO1, MTA1, MTFR1, MTHFD1, MTHFD1L, MTHFS, MTMR9, MTNAP1, MTO1, MTPAP, MTRR, MTSS1, MTURN, MUC20, MVB12A, MVB12B, MX1, MYADM, MYB, MYCBP2, MYH11, MYH3, MYNN, MYO18A, MYO1G, MYO9B, MYOM1, MZF1, N4BP1, N4BP2, NAA25, NAB1, NACC1, NADK2, NAF1, NAPA, NAPRT, NARF, NBPF1, NBPF11, NBPF20, NBR1, NCAPD2, NCBP1, NCBP2, NCBP3, NCKAP1L, NCKIPSD, NCOR2, NDE1, NDUFAF6, NDUFS1, NDUFS7, NDUFV2, NDUFV3, NECAB3, NECAP2, NEIL1, NEIL3, NEK6, NEMP2, NEU4, NFATC2IP, NFATC3, NFE2L2, NFE2L3, NFYC, NIFK, NIN, NINJ2, NKD1, NLGN3, NLRC5, NMUR1, NNT, NOA1, NOL10, NOL4L, NOP14, NOP53, NOP56, NOTCH1, NOTCH2, NPAS4, NPHP1, NPIPB11, NPIPB5, NPR2, NPRL3, NQO2, NR1H2, NR4A1, NR6A1, NRBP2, NRDC, NRG1, NRGN, NRROS, NSD2, NSD3, NSRP1, NTMT1, NTSR1, NUCB1, NUDT19, NUDT8, NUMA1, NUP133, NUP153, NUP188, NUP214, NUP37, NUP42, NUP50, NUTF2, NUTM2A, NUTM2B, NUTM2D, NUTM2E, NUTM2F, NXT1, OAZ2, OBSCN, OCIAD1, ODC1, ODF2, OGFOD3, OGFR, OIP5, OPA1, OR13H1, OR4E2, OR52W1, OR5B21, ORAI2, OSER1, OSGEP, OSTM1, OTOA, OTUD6B, OVGP1, OXR1, P2RX7, P2RY1, P4HA1, PAAF1, PABPC4, PACS1, PAG1, PAK4, PAN3, PANK2, PAPLN, PAPOLA, PARP11, PARP2, PATL1, PAX8, PAXBP1, PBX4, PCBP3, PCDH12, PCED1B, PCF11, PCGF3, PCMTD1, PCSK4, PDCD1, PDCD4, PDCD6, PDCD6IP, PDE2A, PDE4D, PDE4DIP, PDE5A, PDE6B, PDE9A, PDHB, PDK2, PDK3, PDP2, PDPK1, PDSS1, PDXDC1, PDXK, PDZD2, PEA15, PEF1, PELI1, PELP1, PEMT, PEX12, PEX26, PFAS, PFKFB3, PGAP2, PGCKA1, PGGHG, PGGT1B, PGLS, PHC3, PHF10, PHF12, PHF20L1, PHLDB1, PI4KA, PIEZO1, PIGM, PIK3CD, PIK3R5, PIN1, PIP5K1C, PITPNA, PITRM1, PJA2, PKD1, PKIA, PKN1, PLAC1, PLCB2, PLCH2, PLCL2, PLCXD2, PLEKHG1, PLEKHM1, PLEKHM3, PLGLB2, PLK1, PMVK, PNISR, PNN, POFUT2, POFUT3, POLDIP3, POLE4, POLH, POLR1C, POLR2D, POLR3D, POLRMT, POMC, POMGNT2, POMT1, POU2F1, POU2F2, PPFIA1, PPIAL4C, PPIAL4G, PPP1R12A, PPP1R13B, PPP1R14B, PPP1R16A, PPP1R2, PPP1R35, PPP1R3F, PPP1R9B, PPP2R1A, PPP2R3B, PPP2R5A, PPP2R5C, PPP4R1, PPP6R3, PRDM1, PRDM15, PRDM4, PRDM7, PRDX5, PRDX6, PRELID3A, PREP, PRIM2, PRKACB, PRKAG2, PRKAR1B, PRKCH, PRKCQ, PRKCZ, PRKRA, PRKX, PRL, PRMT7, PROSER3, PROZ, PRP4K, PRPF19, PRPF31, PRPF40B, PRPSAP2, PRRC2B, PRRT3, PRSS12, PRSS55, PRXL2A, PRXL2B, PSCA, PSMD11, PSMD5, PSMD6, PSMD7, PSMF1, PSMG2, PSMG3, PSPC1, PTCD2, PTDSS2, PTEN, PTGDS, PTOV1, PTP4A2, PTPDC1, PTPN1, PTPN2, PTPN23, PTPRC, PTTG1, PUS1, PUS7L, PXN, PYCR3, PZP, QKI, R3HDM2, RAB11FIP2, RAB12, RAB21, RAB30, RAB40AL, RAB4A, RABGAP1, RAD51, RAD51B, RALA, RALGAPB, RALY, RANBP10, RAP1A, RARA, RARRES1, RARRES2, RASA1, RASA3, RASGRP1, RASGRP3, RASSF3, RASSF5, RASSF7, RB1CC1, RBBP8, RBL2, RBM26, RBM3, RBM38, RBMS3, RBMX, RCC1, RDH14, RDM1, RECQL4, REEP5, REL, RELCH, RERE, RETREG1, REXO1, RFC4, RFFL, RFX2, RFX3, RFX5, RGS9, RHBDD3, RHOA, RHOH, RHOQ, RHPN1, RINL, RIPK1, RIPK2, RIPOR1, RIPOR2, RMI2, RMP64, RNASEH1, RNF11, RNF135, RNF138, RNF139, RNF14, RNF144A, RNF19A, RNF216, RNF32, RNPS1, ROCK1, RORA, RPAP2, RPH3AL, RPL14, RPL23A, RPL28, RPL30, RPP40, RPS2, RPS29, RPTOR, RPUSD4, RRAS2, RRM2, RRP1, RRP36, RSAD2, RSBN1L, RSF1, RSRP1, RSU1, RTCA, RTN3, RUBCN, RUFY1, RUMY1, RUMY3, RUNX3, RUSF1, RYBP, RYR1, RYR3, S100A6, S1PR1, SANBR, SAP30BP, SARAF, SASH3, SATB1, SAV1, SBF2, SBK1, SBNO1, SBSPON, SCAMP1, SCD, SCGB1A1, SCIMP, SCN1B, SCN8A, SCNN1D, SCOC, SCYL1, SEC11A, SEC14L1, SEC23B, SEC62, SEC63, SEH1L, SELPLG, SEMA3D, SENP5, SEPTIN9, SERINC5, SERPINB9, SERTAD3, SESN1, SESN3, SETD1B, SF1, SF3B3, SFSWAP, SGPL1, SGSM2, SGSM3, SH2B1, SH2D4B, SH3BP5, SH3D19, SH3GL1, SH3GLB1, SH3RF3, SHCBP1, SHF, SHFL, SIAH2, SIDT1, SIGLEC10, SIK1, SIK3, SIN3B, SIPA1L3, SIRPA, SIRPG, SIRT5, SKAP1, SKIC8, SLBP, SLC12A2, SLC12A9, SLC16A1, SLC1A2, SLC20A1, SLC20A2, SLC22A23, SLC25A1, SLC25A12, SLC25A16, SLC25A19, SLC25A25, SLC25A36, SLC25A45, SLC25A5, SLC25A6, SLC35E2B, SLC35F5, SLC35G2, SLC37A1, SLC38A2, SLC38A4, SLC39A10, SLC39A4, SLC3A2, SLC41A3, SLC45A4, SLC46A1, SLC4A2, SLC4A9, SLC60A2, SLC71A1, SLC7A5, SLC8A1, SLC9A3, SLC9A5, SLC9A9, SLCO4A1, SLFN11, SLFN12, SLFN12L, SLFN5, SMAD2, SMARCA2, SMARCA4, SMARCC1, SMCR8, SMG1, SMG6, SMIM12, SMIM14, SMIM19, SMTN, SNAI3, SNED1, SNRK, SNRNP200, SNRPB2, SNRPD1, SNTB1, SNTG2, SNURF, SNX19, SNX2, SNX29, SNX9, SOCS2, SOCS3, SORL1, SOS1, SOX4, SOX8, SP100, SP110, SP2, SP3, SPAG6, SPAG9, SPATA3, SPATA32, SPDYE1, SPECC1, SPEN, SPG7, SPIN2B, SPIN3, SPMIP7, SPNS1, SPNS3, SPOPL, SPRED3, SPTBN1, SPTBN5, SPTSSB, SRCAP, SRD5A1, SREBF2, SREK1, SRP14, SRP54, SRP72, SRPK2, SRSF11, SRSF4, SSBP3, SSH2, ST3GAL1, ST3GAL5, ST6GALNAC2, STAB2, STAG2, STAM, STAP2, STARD7, STAT4, STAT5B, STIM1, STIM2, STK17B, STN1, STRBP, STRN4, STX12, STX17, STX2, STX4, STX5, STX8, STXBP5, SUCLA2, SUGP2, SUN2, SUPT16H, SUPT6H, SVIL, SWSAP1, SYF2, SYMPK, SYNCRIP, SYNE3, SYNJ2, SYNM, TAC4, TACC1, TADA2A, TAF12, TAF15, TAF1B, TAF4B, TAF6L, TANC2, TANGO6, TANK, TAOK1, TAPT1, TARBP2, TARS1, TASOR2, TATDN1, TBC1D14, TBC1D16, TBC1D22A, TBC1D2B, TBC1D7, TBCD, TBCE, TCEA2, TCF12, TCF20, TCF7L2, TENM2, TEPSIN, TERF1, TET1, TET2, TET3, TEX2, TEX22, TFAP2E, TFAP4, TFEB, TFIP11, TGFBR2, THADA, THBS2, THBS4, THEM5, THOC2, THOC7, TIAM1, TIAM2, TIGIT, TIMP2, TIPARP, TM6SF1, TM7SF3, TM9SF2, TMCC1, TMED2, TMED3, TMEM109, TMEM11, TMEM134, TMEM14B, TMEM161B, TMEM167A, TMEM167B, TMEM18, TMEM184B, TMEM209, TMEM235, TMEM250, TMEM263, TMEM44, TMEM59, TMEM65, TMEM86B, TMEM9B, TMLHE, TMPO, TMPRSS6, TMSB15B, TNFAIP3, TNFRSF10A, TNFRSF13C, TNFRSF14, TNK2, TNKS2, TNPO2, TNRC6A, TNRC6B, TNS4, TOB1, TOLLIP, TOMM20, TOMM7, TONSL, TOR1AIP1, TOX, TP53I13, TP73, TPCN2, TPM4, TPP2, TPPP, TPRG1L, TPST1, TPST2, TPT1, TRAF3IP2, TRAF4, TRAF5, TRAF7, TRAPPC12, TRAPPC8, TRIB1, TRIM17, TRIM38, TRIM39, TRIM44, TRIM52, TRIM56, TRIM7, TRIP10, TRIP11, TRMT2B, TRMT44, TRMT61A, TRNAU1AP, TRPM7, TRPV2, TSC22D2, TSEN34, TSG101, TSPAN2, TSPAN3, TSPAN4, TSPEAR, TSPOAP1, TSPYL2, TTC12, TTC17, TTC21B, TTC23, TTC3, TTC32, TTC39C, TTC7A, TTC7B, TTLL11, TTYH1, TUBB, TUBGCP2, TULP4, TWF2, TWSG1, TXN2, TXNDC12, TXNL4B, TYW1, U2AF2, UBE2D3, UBE2E3, UBE2I, UBE2J2, UBE2Q1, UBFD1, UBL7, UBQLN1, UBR4, UBR5, UBTF, UBXN10, UBXN6, UBXN7, UCK2, UFC1, UNK, UNKL, UPB1, UPP2, UQCRFS1, URI1, USP12, USP28, USP30, USP38, USP45, USP46, USP54, USP7, USP8, USP9X, USP9Y, UST, UTP18, UTP6, UTS2R, UVRAG, UVSSA, VAC14, VAMP3, VASH1, VCL, VDAC1, VEPH1, VGLL4, VIM, VMP1, VNN2, VPREB1, VPS11, VPS13B, VPS13D, VPS18, VPS26C, VPS35, VPS51, VPS52, VPS53, VPS9D1, VTI1A, WAC, WAPL, WARS1, WARS2, WASHC5, WDFY4, WDR1, WDR11, WDR4, WDR74, WDR77, WDR81, WDR86, WIPF1, WNT5A, WSB1, WWP1, XBP1, XIAP, XKR6, XPC, XPO1, XRCC3, XRCC5, XRN2, XTBD1, XYLT1, YBX1, YEATS2, YES1, YPEL3, YTHDF1, YTHDF3, YWHAZ, YY1, ZBED5, ZBTB10, ZBTB20, ZBTB21, ZBTB35, ZBTB37, ZBTB40, ZBTB42, ZBTB7A, ZC3H12A, ZC3H3, ZCCHC13, ZCCHC14, ZCCHC17, ZCCHC7, ZDHHC2, ZDHHC20, ZDHHC24, ZEB1, ZER1, ZFAND2A, ZFAT, ZFHX3, ZFP14, ZFP3, ZFP37, ZFP62, ZFP69, ZFP69B, ZFP92, ZFPM1, ZFX, ZHX2, ZMPSTE24, ZMYM5, ZNF124, ZNF132, ZNF165, ZNF180, ZNF2, ZNF205, ZNF217, ZNF232, ZNF253, ZNF254, ZNF275, ZNF30, ZNF304, ZNF32, ZNF322, ZNF33B, ZNF346, ZNF347, ZNF35, ZNF350, ZNF362, ZNF382, ZNF384, ZNF407, ZNF420, ZNF429, ZNF432, ZNF44, ZNF449, ZNF45, ZNF460, ZNF497, ZNF506, ZNF512B, ZNF516, ZNF519, ZNF528, ZNF529, ZNF546, ZNF558, ZNF566, ZNF567, ZNF57, ZNF570, ZNF573, ZNF577, ZNF579, ZNF582, ZNF583, ZNF584, ZNF595, ZNF596, ZNF599, ZNF623, ZNF644, ZNF665, ZNF667, ZNF668, ZNF674, ZNF689, ZNF696, ZNF699, ZNF70, ZNF706, ZNF707, ZNF710, ZNF724, ZNF726, ZNF730, ZNF765, ZNF775, ZNF778, ZNF790, ZNF80, ZNF800, ZNF805, ZNF814, ZNF816, ZNF83, ZNF835, ZNF875, ZNF891, ZNFX1, ZNRD2, ZPR1, ZRANB1, ZRANB2, ZSCAN16, ZSCAN2, ZSCAN30, ZSCAN5A, ZSWIM4, ZYX

Column: oncotarget-07-13416-s003.xlsx-DE_lncRNA_human-Unnamed_33
Caption: found 7368 lncRNAs to be expressed in human cord blood CD4+ cells before activation (**Table S2**)
Genes (359): AATF, ACLY, ACTR3, ADA, ADD2, ADGRL2, AFTPH, AHI1, AHNAK, AKAP13, ANAPC1, ANK3, ANKRD11, ANKRD44, ANKRD55, ANXA2R, ANXA6, AOAH, AP2B1, APBB1IP, ARHGAP11B, ARHGAP15, ARHGAP27, ARL4C, ARMC12, ARRDC2, ARRDC3, ASH2L, ATOSA, ATP13A3, ATP5IF1, ATP5MG, AVIL, AZIN1, BACH1, BAHD1, BAIAP2, BCAR3, BCL2L1, BCL2L11, BCL6, BCOR, BLM, BOLA3, C12orf75, C16orf54, C17orf100, C17orf58, CABP4, CAMK2G, CAMK4, CAMSAP1, CARD11, CARS1, CASP3, CATSPERB, CBX4, CBX8, CCDC85C, CCDC92, CCDC9B, CCND3, CCSAP, CD101, CD164, CD27, CD40LG, CD48, CD5, CD82, CDC6, CDH5, CDIPT, CDKL3, CDYL2, CEACAM21, CEP152, CERS3, CHCHD7, CHRM3, CHST2, CLASP1, CLCN7, CLDN14, CMPK2, COPS8, COTL1, CREM, CRYBA4, CXCR5, CYLD, DBH, DDR1, DEAF1, DHRS3, DLL1, DNAH17, DPP4, DUSP22, DUSP4, EIF4EBP1, EZHIP, FAM221A, FAR1, FARSA, FAS, FBXO15, FCAR, FDX1, FKBP4, FKBP8, FLI1, FLNB, FNDC1, FOSL2, FOXP1, FRY, GALNT2, GALNT8, GALNT9, GDPGP1, GK, GLS, GNA13, GNB5, GSE1, GTF2I, GUCY1A1, H4C14, HECW2, HIF1A, HIVEP2, HS3ST3B1, HSD11B2, ICOSLG, IER3, IER5L, IFITM2, IFITM3, IFNE, IKZF2, IKZF3, IKZF4, IL18RAP, IL21, IRF2, IRF2BP2, IRF8, ISM1, ITGA6, ITGAE, ITGAL, ITGB2, ITK, ITPKB, JUND, KANSL1, KCNA3, KDSR, KLC2, KLF11, KLF14, KLF7, KLHDC4, KRABD5, LCMT1, LCP2, LCT, LDHA, LDLRAD4, LEF1, LINS1, LPIN2, LPP, LRRC32, LRRN2, LSR, LYST, MACROD1, MAFG, MAL, MALT1, MAN1C1, MAP3K2, MBTD1, MCTP2, MED13L, MELTF, MGA, MGAT5B, MGRN1, MID1IP1, MKLN1, MLLT6, MMP25, MORN1, MRPL39, MRTFA, MTHFS, MVB12A, MX1, MYADM, MYB, MYO1G, MZF1, NAPA, NARF, NBPF20, NDUFS7, NDUFV3, NFATC3, NIN, NKD1, NLRC5, NOL10, NOTCH1, NR4A1, NRGN, NTSR1, NUCB1, OBSCN, OR4E2, P2RX7, PAN3, PARP11, PBX4, PCBP3, PDCD1, PDE2A, PDSS1, PELI1, PHF10, PIK3CD, PIK3R5, PIP5K1C, PLAC1, PLCXD2, PLGLB2, POMC, POU2F1, POU2F2, PPP1R14B, PPP6R3, PRDM1, PRDM15, PRDX6, PRKAR1B, PRKCQ, PRL, PTPN2, PTPRC, PTTG1, R3HDM2, RAD51B, RARA, RASSF7, RFC4, RFX2, RIPOR2, RNF144A, RPH3AL, RRAS2, RSAD2, RSRP1, RUBCN, RUNX3, RYBP, RYR1, SBK1, SCGB1A1, SCIMP, SEC62, SESN3, SGSM2, SIDT1, SIK1, SIK3, SIPA1L3, SIRPA, SIRPG, SLC12A9, SLC1A2, SLC22A23, SLC38A2, SLC71A1, SLC8A1, SLC9A3, SLFN12L, SMARCA2, SMG6, SMIM19, SNRK, SNTB1, SNURF, SNX29, SNX9, SOCS3, SOS1, SP110, SPMIP7, SPTBN1, SPTBN5, SRSF11, STX17, STX5, SYNJ2, TASOR2, TENM2, TET2, THADA, THEM5, THOC2, TM6SF1, TMEM14B, TMEM235, TMEM86B, TMPRSS6, TNFRSF13C, TNFRSF14, TNK2, TNS4, TOLLIP, TOMM20, TPCN2, TRIB1, TRIP10, TSG101, TSPEAR, TTC21B, TTC3, TTC7A, TUBB, TXN2, UQCRFS1, USP28, USP9X, UST, UTP18, VASH1, VPS13D, WDR74, WDR86, WWP1, YES1, YTHDF1, ZBTB21, ZBTB40, ZCCHC14, ZDHHC20, ZEB1, ZFP3, ZNF165, ZNF32, ZNF44, ZNF449, ZNF460, ZNF573, ZNF816, ZSWIM4

Column: oncotarget-07-13416-s003.xlsx-DE_lncRNA_human-Unnamed_35
Caption: found 7368 lncRNAs to be expressed in human cord blood CD4+ cells before activation (**Table S2**)
Genes (240): ABCA1, ABTB3, ACSS1, ADD2, ADORA2A, AK5, ANKRD55, ANLN, APBA2, APOBR, APOD, AQP3, ARHGAP25, AS3MT, ATF3, ATM, ATP8A1, BATF3, BHLHE40, C11orf21, C16orf54, C19orf38, C4BPB, CA6, CABLES1, CACNA2D4, CARMIL3, CASS4, CBLB, CCDC106, CCDC74A, CCDC74B, CCNI2, CD109, CD1A, CD276, CD38, CDRT4, CENPK, CEP112, CFL2, CLEC4D, CLIC5, COL18A1, COL1A1, CPT1A, CR2, CRIM1, CRIP2, CRTAM, CSF2, CSF3R, CSTF2T, CTSF, CTSH, CXCL8, CXorf65, DACT3, DAPK1, DBH, DBP, DDR1, DENND3, DHRS2, DNAJC12, DPEP2, DTNBP1, DUSP1, DUSP10, DUSP6, EGR4, EIF4EBP3, EPHA1, EPHA4, EPSTI1, ERP27, FCAR, FCGBP, FCMR, FGL2, FOS, FOSB, FOSL2, FSCN1, GADD45G, GAPT, GAS6, GATA3, GLI1, GNA15, GNG4, GPR132, GRHL1, GSDME, GUCY1A1, GZMA, HAPLN3, HBG1, HLA-DPB1, HLA-DRB5, HMSD, HPGDS, HSPG2, IER3, IFI30, IFI44L, IGF2BP3, IL21, IL22, IPCEF1, IQCJ-SCHIP1, IRF1, IRF8, IRS2, ITGB7, JAKMIP1, JUN, JUNB, KCNA3, KCNJ15, KDSR, KLF2, KLHL15, KLHL3, KLHL6, KLRD1, KRT79, LAX1, LBH, LCN12, LIF, LMCD1, LRRC32, LRRN3, LYPD3, MAFF, MAP3K1, MEST, MINDY1, MMP25, MMP9, NCALD, NDFIP2, NEU4, NEXN, NFATC1, NFIL3, NFKBID, NHS, NLRP6, NPFF, NR4A2, OAS3, OSBPL3, PAFAH2, PCBP3, PGGHG, PHACTR1, PHEX, PHLDA3, PIK3R5, PIK3R6, PIP4P2, PLLP, PLTP, PLXNC1, PPARG, PPP1R3E, PREX1, PRG4, PRPS2, PTTG1, PYHIN1, RAB11FIP5, RAB15, RAB38, RAPGEF6, RASGRP3, RDH10, REC8, RHOB, RIGI, RIMKLB, RIN3, RTN2, RTP4, S100A4, SBNO2, SEMA4C, SERPINA1, SERPINB1, SESN1, SGCB, SHF, SHISA8, SIK1, SKIL, SLAMF6, SLC16A5, SLC9A3, SMC4, SNPH, SPATS2L, SPRY2, SPRY4, ST8SIA1, STING1, SUSD4, SYTL2, TAF4B, TAGLN3, THEM5, TLE2, TMC8, TMEM131L, TMIGD2, TMPRSS3, TNFAIP3, TNFRSF11A, TP53INP2, TPST1, TRIM8, TSC22D3, TSPAN32, TUFT1, UBE2L6, UCP2, UTRN, VAMP1, VASH1, VAV1, VIPR1, VNN2, XCL1, YJEFN3, YPEL5, ZFP36L2, ZHX2, ZNF75D, ZNF831
